Paper: PMC11339621
Gene lists read by software from the paper's tables and supplementary files (Rummagene). Names were converted to human gene symbols, whatever the organism studied; row order is not kept.

Column: mmc4.xlsx-CMC_DeepRiPE_RBPs-RBP; mmc4.xlsx-BGVEX_DeepRiPE_RBPs-RBP
Genes (98): AATF AGGF1 AKAP1 AKAP8L AQR BCLAF1 BUD13 CDC40 CSTF2 CSTF2T DDX24 DDX3X DDX52 DDX55 DDX59 DDX6 DGCR8 DHX30 DKC1 DROSHA EFTUD2 EIF3H EIF4G2 EWSR1 EXOSC5 FAM120A FKBP4 FMR1 FUBP3 FUS FXR1 FXR2 G3BP1 GEMIN5 GPKOW GRSF1 GRWD1 GTF2F1 HLTF HNRNPC HNRNPK HNRNPL HNRNPM IGF2BP1 IGF2BP2 IGF2BP3 ILF3 KHDRBS1 KHSRP LARP4 LIN28B LSM11 MATR3 METAP2 MTPAP NCBP2 NKRF NOLC1 NONO PABPC4 PABPN1 PCBP1 PCBP2 PPIG PRPF4 PRPF8 PTBP1 PUM1 PUM2 QKI RBFOX2 RBM15 RBM22 RPS3 SAFB2 SF3A3 SF3B4 SFPQ SLTM SMNDC1 SND1 SRSF1 SUB1 SUGP2 TARDBP TIA1 TIAL1 TRA2A U2AF1 U2AF2 UCHL5 UPF1 XPO5 XRN2 YBX3 ZC3H11A ZNF622 ZNF800

Column: mmc4.xlsx-CMC_Significant_DeepRiPE_RBPs-RBP
Genes (13): EIF3H EIF4G2 FKBP4 FMR1 GEMIN5 NCBP2 NKRF PCBP1 PPIG RPS3 SND1 SRSF1 XRN2

Column: mmc4.xlsx-BGVEX_Significant_DeepRiPE_RBPs-RBP
Genes (16): DDX3X DDX52 DDX55 EIF3H EIF4G2 FKBP4 FMR1 GEMIN5 NCBP2 NKRF PPIG RPS3 SLTM SND1 SRSF1 XRN2
